Paper: PMC7236796
Gene lists read by software from the paper's tables and supplementary files (Rummagene). Names were converted to human gene symbols, whatever the organism studied; row order is not kept.

Column: CPN-18-174.nxml--Gene_name
Caption: The localization of SLC proteins in the brain is shown in **Table 1**  The distribution of solute carrier (SLC) proteins in the brain and the disorders in which play a roleEAAC1EAAT3GLT1EAAT2GLASTEAAT1ASCT1SATTASCT2AAATEAAT4EAAT5GLUT4SGLT1SGLT2SMIT1SMVTSMCTSGLT4SGLT5SMIT2SMCT2SGLT3GAT1NETDATSERTGLYT2TAUTPROTCT1GLYT1GAT3BGT1GAT2CAT3CAT4LAT2yLATASC1xCTNCX1NCX2NCX3P4NRAMP1DMT1NKCC1KCC1KCC2KCC4NaC3NaC2PHT2PHT1MCT8MCT6MCT2MCT9MCT14NPT3VGLUT2VGLUT1VGLUT3VNUTVMAT2VAChTC6orf192OATP1A2OATP1C1OCT1OCT2OCT3FLIPT1BOITSV2ASV2BSV2CSVOPSVOPLSVCT2NCKX2NCKX3NCKX4ORC2aPHCANT1ANT2ANT3UCP2DICAGC1UCP5BMCP1ORC1GC2DNCCACGC1APC2APC3UCP4APC4SLC26A9SUT1FATP1FATP4CNT2ENT4CTR1PAT1SPX3SNAT1SNAT4SNAT5SNAT6SNAT7SNAT8ZIP4ZIP10ZIP1FPN1RhBGCTL1CTL5SLC45A1SLC45A4FLVCR1FLVCR2MFSD7SFXN4SFXN5NIPA1MFSD2AMFSD4BNPC1
Genes (145): SLC22A17 SLC5A2 SLC7A10 SLC15A3 SLC25A20 SLC25A41 SLCO1A2 SLC5A12 FLVCR1 SLC25A6 SLC12A7 SLC25A33 SLC6A8 SLC37A3 FLVCR2 SLC24A2 SLC25A27 SLC25A44 SLC8A2 SV2A SLC25A15 SLCO1C1 SLC1A4 SLC35F3 SLC27A4 SLC5A6 SLC6A15 SLC7A4 SFXN5 SLC27A1 SLC17A9 SLC16A7 SLC25A23 SLC25A25 SLC25A46 SLC5A1 SLC30A4 SLC18A2 SLC25A14 SLC5A3 SLC17A6 SVOP SLC38A1 SLC44A5 SLC39A12 SLC8A3 SLC12A2 SLC7A5 SLC18B1 SLC16A2 SLC6A13 SLC33A1 SLC6A3 SLC11A2 SLC1A6 SLC38A7 SLC16A9 SLC26A9 SLC25A42 SLC17A2 SLC30A10 SLC1A5 SLC25A3 SLC18A3 SLC49A3 SLC45A1 SLC6A5 SLC38A8 SLC44A1 SLC8A1 SLC25A40 SLC25A4 SLC25A5 SLC25A19 SLC36A1 SLC1A3 SLC22A2 SLC1A7 SLC29A4 NIPA1 SLC28A2 SLC40A1 SLC22A15 SV2C SLC13A5 SV2B SLC7A6 SLC16A5 SLC25A10 SLC2A4 SLC6A4 SLC22A1 UCP2 SLC6A17 SLC5A11 SLC5A10 SLC5A8 SLC35F4 SLC6A11 SLC7A3 SLC1A1 MCHR1 SLC6A12 SLC1A2 MFSD2A SLC7A8 SLC6A9 SLC38A5 SLC11A1 SLC39A10 SLC6A7 SLC38A4 SLC13A3 SLC25A2 SLC5A9 SLC38A6 SLC60A2 SLC10A4 SLC6A6 SLC16A14 SLC23A2 SLC25A18 SLC6A2 SLC15A4 SLC6A20 SLC17A7 SLC24A4 SLC17A8 SLC30A3 SLC25A22 SLC6A1 SLC39A4 SLC22A3 SLC52A2 SLC12A5 SLC5A4 SLC25A12 SLC12A4 SLC38A10 SLC61A1 SLC24A3 SLC26A11 SLC45A4 SFXN4 SLC7A11

Column: CPN-18-174.nxml--Protein_name
Genes (105): SLC2A4 ORC2 SLC7A3 SFXN4 SLC39A1 FLVCR2 SLC49A3 SLC17A7 SLC25A19 SV2C SLC24A2 SLC44A1 UCP2 SLC5A10 SLC6A4 SLC5A6 SLC16A2 SLC45A4 SLC16A9 SLC16A7 SLC6A12 SLC1A7 SLC11A1 SLC25A5 SLC15A3 SLCO1C1 SLC5A9 SLC5A8 SLC25A14 SLC22A15 SLC10A4 SLC13A4 SLC37A3 NPC1 SLC12A4 SLC5A4 SLC24A3 SLC8A1 SLC18B1 SLC6A7 SLC38A6 CDC27 SV2B SFXN5 SLC23A2 SLC6A3 SLC39A10 SLC6A1 SLC7A11 SLC8A2 SLC38A5 SLC26A9 SLC24A4 SLC17A9 SLC1A3 SLC13A3 SLC25A6 SLC25A3 LAT2 SLC45A1 SLC25A18 SLC5A1 SV2A SLC5A3 SLC22A17 SLC1A1 SLC5A2 SLC25A10 APC2 SLC29A4 SLC7A4 SLC5A12 SLC38A7 NIPA1 SLC17A8 SLC1A2 SLC38A1 SLC28A2 SLC44A5 SLC6A6 SLC25A27 FLVCR1 SLC17A6 SLC1A4 SVOP SLC18A2 SLCO1A2 SLC60A2 SLC16A14 SLC17A2 ORC1 SLC12A2 SLC40A1 SLC38A8 SLC27A4 MFSD2A SLC12A7 SVOPL SLC8A3 SLC1A6 SLC27A1 SLC38A4 SLC15A4 SLC1A5 SLC12A5
